Paper: PMC2758864
Gene lists read by software from the paper's tables and supplementary files (Rummagene). Names were converted to human gene symbols, whatever the organism studied; row order is not kept.

Column: 1471-2350-10-95-S1.DOC-0-Gene
Caption: in nine candidate genes involved in dopaminergic neurotransmission. These genes encode five DA receptors (DRD**1**)  Additional file 1Supplementary table S1. Description of the SNPs initially selected for the SNPlex analysis within 9 dopaminergic candidate genes for migraine  Click here for file
Genes (9): COMT, DBH, DRD1, DRD2, DRD3, DRD4, DRD5, SLC6A3, TH
